Gene lists read by software from the paper's tables and supplementary files (Rummagene). Names were converted to human gene symbols, whatever the organism studied; row order is not kept.

Genes (12): FAM107A, GAPDH, HOPX, HPRT1, ICAM5, IFIT1, IFITM1, IFITM3, ISG15, MAP2, PAX6, SOX2
Column: 12974_2024_Article_3275.nxml-Table_1-Gene_name

Paper: PMC11539839
